Paper: PMC12534608
Gene lists read by software from the paper's tables and supplementary files (Rummagene). Names were converted to human gene symbols, whatever the organism studied; row order is not kept.

Column: 41467_2025_64314_MOESM20_ESM.xlsx-Figure_2c-Figure_2c
Genes (1248): A2M, A2ML1, ABCA5, ABCB1, ABHD13, ABHD17A, ACAA2, ACACA, ACADM, ACAT2, ACLY, ACP1, ACSL1, ACSL3, ACTA2, ACTB, ACTN4, ACTR1A, ACTR3, ADGRE5, ADGRL2, ADRM1, AFDN, AFG1L, AGPAT1, AGTRAP, AHCY, AHDC1, AHNAK, AIFM1, AIFM2, AK2, AKAP12, ALDH18A1, ALDH2, ALDH7A1, ALDOA, ALDOC, ALOX12B, ALYREF, AMPH, ANK3, ANKH, ANP32A, ANP32B, ANXA1, ANXA2, ANXA4, ANXA5, ANXA6, AOC3, AP1AR, AP1B1, AP1G1, AP1M1, AP2A1, AP2B1, AP2M1, AP2S1, APEH, APEX1, APMAP, APOC1, APOC3, APOD, APOE, APP, APRT, ARF3, ARF4, ARFGAP1, ARHGDIA, ARHGEF2, ARIH1, ARL6IP1, ARL6IP5, ARL8A, ARL8B, ARPC4, ART4, ASAH1, ASF1A, ATG9A, ATIC, ATL1, ATL2, ATP11B, ATP11C, ATP1A1, ATP1B3, ATP2A2, ATP2B4, ATP2C1, ATP5F1A, ATP5F1B, ATP5F1C, ATP5F1E, ATP5IF1, ATP5MC3, ATP5MG, ATP5PB, ATP5PD, ATP6AP1, ATP6AP2, ATP6V0A1, ATP6V0A2, ATP6V0C, ATP6V0D1, ATP6V1A, ATP6V1B2, ATP6V1C1, ATP6V1D, ATP6V1E1, ATP6V1H, ATP8A1, ATP8A2, ATP9A, ATP9B, ATRAID, AVL9, AZGP1, B2M, BAG2, BAG6, BAHCC1, BANF1, BASP1, BCAP31, BET1, BLMH, BMPR2, BOLA2B, BORCS5, BRIX1, BSG, BST2, BTF3, C1QB, C1QC, C3, C4A, C5orf15, CACHD1, CACYBP, CAD, CALR, CALU, CANX, CAP1, CAPN1, CAPNS1, CAPRIN1, CAPZB, CAT, CAV1, CAVIN2, CBX3, CC2D1A, CCAR1, CCAR2, CCDC124, CCDC47, CCDC8, CCT2, CCT4, CCT5, CCT6A, CCT7, CCT8, CD109, CD276, CD2AP, CD47, CD63, CD9, CD99, CDAN1, CDC37, CDC42, CDC50A, CDIPT, CDK12, CDKN2C, CDSN, CEMIP2, CEP290, CERS2, CERS6, CFL1, CHCHD3, CHMP1A, CHMP2A, CHMP4B, CHMP5, CHMP6, CISD2, CKAP4, CKB, CLCN3, CLCN5, CLCN7, CLIC1, CLINT1, CLN3, CLPP, CLPTM1, CLPTM1L, CLTA, CLTB, CLTC, CMTM3, CMTM6, CNBP, CNIH4, CNNM3, COA3, COA7, COCH, COL1A1, COL1A2, COLEC12, COPA, COPB1, COPE, COX4I1, COX6B1, COX7A2, CPA4, CPD, CPNE3, CPVL, CRABP2, CRK, CSRP1, CST3, CST6, CSTB, CTNNA1, CTNS, CTSA, CTSB, CTSC, CTSV, CTSZ, CTTN, CUL2, CUL7, CYB561A3, CYB5A, CYB5B, CYB5R3, CYP51A1, CYRIB, DAGLB, DARS1, DCAF7, DCTN2, DCTN3, DDB1, DDOST, DDX1, DDX17, DDX21, DDX39B, DDX3X, DDX5, DDX6, DHCR7, DHRS7, DHX15, DHX57, DHX9, DLD, DLST, DNAH8, DNAJA1, DNAJA2, DNAJB1, DNAJB11, DNAJC13, DNAJC5, DNAJC7, DNAJC8, DNAJC9, DPP3, DPP7, DPP8, DPYSL2, DTNBP1, DYNC1H1, DYNC1I2, DYNC1LI1, DYNC1LI2, DYNLL2, ECE1, ECI1, EDC4, EDF1, EEF1A1, EEF1B2, EEF1D, EEF1G, EEF2, EHD2, EIF2S1, EIF3B, EIF3CL, EIF3F, EIF3G, EIF3I, EIF3J, EIF3M, EIF4A1, EIF4A3, EIF4G1, EIF4H, EIF5, EIF5A, ELAVL1, ELMOD2, ELOB, ELOC, EMC1, EMD, ENDOD1, ENO1, ENPP4, ENSA, ENY2, EPHX1, EPPK1, EPRS1, ERGIC1, ERGIC3, ERH, ERO1A, ERP29, ERP44, ESYT1, ESYT2, ETF1, ETFA, ETFB, EVC2, EWSR1, EZR, F11R, F12, F2, FABP5, FADS1, FADS2, FAM162A, FAM174A, FAM177A1, FAM234B, FASN, FCGRT, FGA, FGB, FGG, FHL1, FHL3, FKBP10, FKBP3, FKBP4, FLNA, FLNB, FLOT1, FLOT2, FSCN1, FUBP1, FUCA1, FUCA2, FUS, G6PD, GAA, GALC, GALNT2, GAN, GANAB, GAPDH, GAPDHS, GARS1, GART, GATD3, GBA1, GBF1, GCN1, GDA, GDI2, GDPD3, GET3, GET4, GGCT, GGH, GLA, GLG1, GLO1, GLUD1, GLUL, GLYR1, GM2A, GMDS, GMPPA, GMPPB, GMPR2, GMPS, GNAI2, GNAS, GNB1, GNG5, GNS, GOLGB1, GOLIM4, GOLM1, GOLPH3, GOSR1, GOT2, GPHRA, GPI, GPR107, GPR108, GSN, GSPT1, GSR, GSS, GSTO1, GSTP1, GTF2I, GUSB, H1-0, H1-10, H1-2, H1-3, H1-4, H2AX, H2BC1, H2BC12L, H3-3B, H3C12, H4C16, HADH, HADHB, HAL, HAPLN1, HARS1, HBA2, HBD, HBE1, HCFC1, HCRTR1, HDGF, HEXA, HEXB, HGFAC, HGS, HINT1, HINT3, HLA-A, HLA-B, HLA-C, HM13, HMBOX1, HMGA1, HMGB1, HMGB3, HMGN1, HMGN2, HNRNPA1, HNRNPA2B1, HNRNPA3, HNRNPAB, HNRNPC, HNRNPDL, HNRNPF, HNRNPH1, HNRNPK, HNRNPL, HNRNPM, HNRNPR, HNRNPU, HNRNPUL1, HSD17B10, HSD17B12, HSD17B4, HSDL2, HSP90AA1, HSP90AB1, HSP90B1, HSPA13, HSPA1B, HSPA2, HSPA4, HSPA5, HSPA8, HSPA9, HSPB1, HSPD1, HSPE1, HTATIP2, HTRA1, HYOU1, IARS1, IARS2, IDH1, IDH3A, IFI44, IGF2BP1, IGF2BP2, IGF2BP3, IGF2R, ILF3, IMPDH2, INA, IQGAP3, IRAG2, IRS4, ISYNA1, ITFG1, ITGA2, ITGA5, ITGA6, ITGAV, ITGB1, ITIH2, IVNS1ABP, KARS1, KCTD12, KDELR2, KDSR, KHSRP, KIAA0319L, KIDINS220, KIF11, KIR2DS3, KLK5, KNG1, KPLCE, KPNA2, KPNA4, KPNB1, LAMB1, LAMP1, LAMP2, LAMTOR3, LAMTOR4, LANCL1, LAP3, LARS1, LASP1, LBR, LCLAT1, LDAH, LDB1, LDHA, LDHB, LGALS3, LGALS3BP, LIPE, LITAF, LMAN1, LMAN2, LMAN2L, LMBRD2, LMNA, LMNB1, LNPEP, LRP1, LRP11, LRPAP1, LRPPRC, LRRC40, LRRC59, LSM12, LTA4H, LTF, LYZ, M6PR, MAGED1, MAGED2, MAGT1, MAL2, MAN1A1, MAN2B1, MAP1B, MAP4, MAPRE1, MARCKS, MARCKSL1, MARS1, MATR3, MBLAC2, MBOAT2, MCM3, MCM6, MCOLN1, MDH1, MDH2, ME1, MESD, MFAP4, MFSD1, MGST2, MIEF1, MIF, MINPP1, MLEC, MOV10, MRPL12, MSH6, MST1R, MT-CO2, MTDH, MTHFD1, MTMR6, MTMR9, MUCL1, MYADM, MYBBP1A, MYCBP, MYH10, MYH14, MYH9, MYL12B, MYL6, MYLK, MYT1L, NACA, NAGA, NAIP, NAP1L4, NAPA, NAPG, NARS1, NASP, NAXE, NCCRP1, NCSTN, NDUFS2, NDUFS3, NDUFS6, NEFL, NEFM, NES, NIPSNAP1, NIPSNAP2, NME1, NOLC1, NOMO2, NONO, NPC1, NPC2, NPM1, NRAS, NSDHL, NSF, NSFL1C, NUCB2, NUCKS1, NUCLEOLIN, NUDC, NUP210, NYAP1, OAT, OBSL1, OCLN, OR4K1, OSBPL6, P4HA1, P4HB, PA2G4, PABPC1, PABPC4, PACC1, PAFAH1B1, PAICS, PAK4, PARK7, PARP1, PCBD1, PCBP1, PCBP2, PCCA, PCM1, PCMT1, PCMTD2, PCNA, PCNP, PCYOX1, PCYOX1L, PCYT1A, PDCD10, PDCD5, PDCD6, PDCD6IP, PDHB, PDIA3, PDIA4, PDIA6, PEBP1, PEF1, PFAS, PFDN2, PFN1, PGAM1, PGK1, PGRMC1, PHB1, PHB2, PHGDH, PHPT1, PI4K2A, PIKFYVE, PIN1, PIN4, PIP, PIP4P1, PKM, PLA2G15, PLBD2, PLD3, PLEC, PLOD2, PLOD3, PLP2, PLS3, PLXNB2, PODXL, POF1B, POR, PPA1, PPARD, PPIA, PPIB, PPP1CA, PPP1CB, PPP1R12A, PPP1R14A, PPP2CA, PPP2R1A, PPP3CA, PPP6C, PPT1, PRAF2, PRB1, PRB3, PRC1, PRCP, PRDX1, PRDX2, PRDX3, PRDX4, PRKACA, PRKCSH, PRKD1, PRKDC, PRMT8, PRPF19, PRPF8, PRPS1, PRPSAP2, PRRC1, PRRC2C, PRSS3, PSAP, PSMA1, PSMA2, PSMA3, PSMA4, PSMA5, PSMA6, PSMA7, PSMB1, PSMB2, PSMB3, PSMB4, PSMB5, PSMB6, PSMB7, PSMC1, PSMC2, PSMC3, PSMC4, PSMC5, PSMC6, PSMD1, PSMD11, PSMD12, PSMD13, PSMD14, PSMD2, PSMD3, PSMD6, PSMD7, PSMD8, PSME1, PTBP1, PTGES3, PTMS, PTPN1, PYGL, QARS1, RAB10, RAB11B, RAB11FIP1, RAB11FIP5, RAB12, RAB14, RAB18, RAB1A, RAB1B, RAB23, RAB2A, RAB2B, RAB32, RAB34, RAB35, RAB43, RAB4A, RAB4B, RAB5A, RAB5B, RAB5C, RAB6A, RAB6C, RAB7A, RAB8A, RAB9A, RABL3, RAC1, RACK1, RAD23B, RALA, RALY, RAN, RANBP1, RAP1B, RAP2A, RARS1, RBBP7, RBM3, RBM8A, RBMY1D, RCC2, RCN1, RCN2, RDH11, RDH14, REEP5, RER1, RFT1, RHO, RHOC, RHOG, RIF1, RNASET2, RNF11, RNF13, RPA1, RPL10A, RPL10L, RPL11, RPL12, RPL13, RPL13A, RPL14, RPL15, RPL17, RPL18, RPL18A, RPL19, RPL21, RPL22, RPL23, RPL23A, RPL24, RPL26, RPL27, RPL27A, RPL28, RPL29, RPL3, RPL30, RPL32, RPL34, RPL35, RPL35A, RPL36A, RPL37, RPL38, RPL4, RPL5, RPL6, RPL7, RPL7A, RPL8, RPLP0, RPLP2, RPN1, RPN2, RPS10, RPS11, RPS12, RPS13, RPS14, RPS15A, RPS16, RPS17, RPS18, RPS19, RPS2, RPS20, RPS21, RPS23, RPS24, RPS25, RPS26, RPS27, RPS29, RPS3, RPS3A, RPS4X, RPS5, RPS6, RPS7, RPS8, RPS9, RPSA2, RRBP1, RRM1, RTCB, RTN3, RTN4, RTRAF, RUFY1, RUVBL1, RUVBL2, RYR1, S100A10, S100A11, S100A14, S100A2, S100A6, SACM1L, SAE1, SARNP, SAXO6, SCAMP1, SCAMP2, SCAMP3, SCAMP4, SCARB2, SCFD1, SCP2, SCPEP1, SDF4, SDHA, SEC11A, SEC16A, SEC22B, SEC61A1, SEPTIN2, SERBP1, SERINC1, SERPINA12, SERPINA7, SERPINB7, SERPINC1, SERPINH1, SETSIP, SEZ6L2, SF3B2, SF3B3, SFN, SFPQ, SFT2D2, SFXN1, SGTB, SH3GLB1, SH3GLB2, SHMT2, SIDT2, SIGMAR1, SLC12A2, SLC12A4, SLC12A6, SLC12A9, SLC15A4, SLC16A1, SLC19A1, SLC1A5, SLC25A3, SLC25A5, SLC29A1, SLC2A1, SLC2A13, SLC30A3, SLC30A7, SLC35B2, SLC38A1, SLC38A2, SLC38A7, SLC38A9, SLC39A1, SLC39A14, SLC39A3, SLC39A7, SLC3A2, SLC60A2, SLC6A15, SLC7A1, SLC9A6, SMAP2, SMARCC2, SMC1A, SMIM15, SMO, SNAP29, SNRNP200, SNRNP70, SNRPA, SNRPA1, SNRPD1, SNRPD2, SNRPD3, SNRPE, SNRPN, SNX1, SNX2, SNX3, SNX5, SNX6, SNX8, SNX9, SOD1, SOD2, SORT1, SPART, SPCS2, SPCS3, SPG21, SPINT2, SPNS1, SPPL2A, SPPL2B, SPTAN1, SPTBN1, SPTBN4, SRI, SRP14, SRP54, SRP9, SRSF1, SRSF2, SRSF3, SRSF6, SRSF7, SSB, SSBP1, SSBP4, SSR1, SSR4, ST13, STARD3, STARD3NL, STEAP3, STIP1, STK39, STMN1, STOML1, STRN, STS, STT3A, STT3B, STUB1, STX10, STX12, STX16, STX17, STX3, STX5, STX6, STX7, STX8, SUCLG1, SUMO2, SUPT16H, SURF4, SV2A, SYNGR1, SYNGR2, SYNGR3, SYP, SYPL1, SYVN1, TAF15, TAGLN2, TARS1, TBC1D5, TBCA, TBL1X, TCOF1, TCP1, TECR, TF, TFG, TFRC, TGOLN2, THEM6, THOP1, TKT, TLN2, TM9SF2, TM9SF3, TM9SF4, TMCO1, TMED1, TMED10, TMED2, TMED3, TMED4, TMED5, TMED7, TMED9, TMEM106B, TMEM109, TMEM115, TMEM123, TMEM163, TMEM167A, TMEM179B, TMEM181, TMEM184B, TMEM184C, TMEM192, TMEM230, TMEM33, TMEM47, TMEM63A, TMEM63B, TMEM87A, TMEM9, TMEM97, TMEM9B, TMPO, TMX1, TMX2, TMX3, TOLLIP, TOM1, TPBG, TPD52, TPD52L1, TPD52L2, TPI1, TPM2, TPM3, TPM4, TPP1, TPR, TPRG1L, TRAP1, TRIM21, TRIM28, TRIM29, TRIM4, TRIP13, TRNAU1AP, TSPAN3, TSPAN6, TSPO, TTC1, TTYH3, TUBA1A, TUBB, TUBB4B, TUBG2, TUFM, TXN, TXNDC5, U2AF1, U2AF2, UBA1, UBA6, UBC, UBE2M, UBE2V2, UBQLN2, UBQLN4, UBXN4, UCHL1, UCK2, UFL1, UGGT1, UPB1, UQCRC1, USE1, VAMP2, VAMP7, VAMP8, VAPA, VAPB, VARS1, VAT1, VCL, VCP, VDAC1, VDAC2, VDAC3, VIM, VPS13A, VPS13C, VPS13D, VPS26A, VPS29, VPS35, VPS45, VSIG8, VTA1, VTI1A, VTI1B, VTN, WBP2, WDFY1, WDR77, WIPI2, WNK1, XPO1, XRCC5, XRCC6, YBX1, YBX3, YIF1B, YIPF1, YIPF4, YKT6, YLPM1, YWHAB, YWHAE, YWHAQ, YWHAZ, ZDHHC2, ZDHHC20, ZFPL1, ZMPSTE24, ZMYM2, ZYX
